Paper: PMC10986116
Gene lists read by software from the paper's tables and supplementary files (Rummagene). Names were converted to human gene symbols, whatever the organism studied; row order is not kept.

Column: 12864_2024_Article_10166.nxml-Table_2-Gene
Genes (5): GLA, RPS3, SPR, TSC1, UBP1
